Paper: PMC4670277
Gene lists read by software from the paper's tables and supplementary files (Rummagene). Names were converted to human gene symbols, whatever the organism studied; row order is not kept.

Column: nihms-712809.nxml--Receptor; nihms-712809.pdf-3-Receptor
Caption: role of β-arrestins in receptor desensitization and signaling following ligand binding is presented in **table 2**  Role of β-arrestins in chemokine receptor trafficking and signalingFPRCXCR1CXCR2CXCR4CXCR4/7 (heterodimer)CCR5CCR5/C5aR (heterodimer)PAR2
Genes (5): CXCR2, CXCR4, FPR1, CXCR1, CCR5
